Gene lists read by software from the paper's tables and supplementary files (Rummagene). Names were converted to human gene symbols, whatever the organism studied; row order is not kept.

Genes (72): CARS1, FAR1, CCAR1, FBXL5, NOP58, KLHL42, FBXO7, HNRNPDL, ELP1, ADD3, HGS, BMP2K, ARFGAP1, AFDN, NAPG, ANAPC5, LAS1L, TIAL1, CDC16, MON2, SPTAN1, OGA, INTS11, SRSF1, NOP56, HNRNPH1, SFPQ, CDC37, DDX5, CEP43, INTS3, NSUN2, GTF3C5, PREPL, HMGN3, MTF2, PRP4K, RBM6, PXDN, LSS, ROBO1, MRPS5, CPSF6, PIAS2, MFN1, SPAG9, ACTN4, DDX39A, FUS, STRIP1, PLPP5, AKAP8L, PTBP2, ARHGEF7, SRSF5, FUBP1, U2SURP, SPIDR, NELFCD, CCNL1, NAA16, IARS1, BPTF, DHX15, SF3B1, HDAC1, ATP13A3, SLC35F5, MAP3K7, RARS1, GPAT4, MOV10
Column: 41467_2022_34331_MOESM11_ESM.xlsx-Hg19_introns_for_conversion-Gene_name
Caption: cellular and animal models and patient tissue. Key affected introns are common across multiple datasets1**8**  Supplementary Data 8

Paper: PMC9681851
